Paper: PMC7497441
Source: Rummagene, which extracts columns of genes from supplementary tables. Genes are given as human symbols even where the study used another organism, and not in the table's order.

Column: Data_Sheet_1.docx-1-Gene
Caption: Clinical characteristics of patients with colon cancer in five datasets  Click here for additional data file
Genes (10): CXCL9, MCFD2, IRF8, SPARC, TAP2, RNASE7, LAG3, ITGB1, PSMD11, CEBPB
